Paper: PMC12717189
Gene lists read by software from the paper's tables and supplementary files (Rummagene). Names were converted to human gene symbols, whatever the organism studied; row order is not kept.

Column: 41598_2025_30812_MOESM1_ESM.docx-0-Gel
Genes (7): GPANK1 CLIC1 C6orf47 PRB3 WHR1 BAG6 MSH5
